Paper: PMC12390769 (part 7 of 23)
Gene lists read by software from the paper's tables and supplementary files (Rummagene). Names were converted to human gene symbols, whatever the organism studied; row order is not kept.

Column: CTM2-15-e70449-s002.xlsx-Table_S16-Unnamed_490
Genes (239): APEX1, PDF, RABL6, NFS1, HK1, CTNNA1, TBC1D13, HYOU1, MACROH2A1, MPV17, PAK1, TMT1A, CALB2, PTK2B, FARSB, RAB3D, HAPLN1, SUB1, SAR1A, GNG2, MARK3, TMX3, RAP1GDS1, PSMD2, SCG3, PLXNA1, MMUT, WDR44, CSDE1, CPNE5, FXR1, GDI2, NRXN3, EIF3E, NUMA1, TPRG1L, CNKSR2, RUVBL1, ATP6V1H, ACTN4, EFEMP1, PITHD1, WASF1, GMPR2, SLC25A4, NINJ2, PAFAH1B2, RAP2A, CACNA1B, PRKCG, HNRNPK, CAPZA2, DDX39B, PVALB, SNX12, GLTP, CEP170B, FRMD4A, DHX9, AK5, PALM, SCAMP1, STK39, RIDA, SHANK2, PYGB, HTRA1, SYNPO, HSPA9, EPHA4, MANF, DYNC1I2, WDR7, CRIP1, MPP2, DYNLL2, TIMM44, MYH10, EIF1, TMSB4X, MACF1, CCZ1, MAPK1, OSBP, ZYG11B, MSI2, CSNK1A1, ACTN2, INPP4A, UBE2D3, FABP3, HDGF, MECP2, DNAJA1, SLC4A1, HNRNPU, PEX19, RAB3A, HABP4, ASMTL, YWHAQ, TMEM121B, TPI1, GHITM, ACTG1, HIBADH, CYB5R2, UBR4, IQGAP1, PXK, GUK1, PRAF2, H2AC6, WDR17, CACNG8, ALDOA, KCNAB2, CHMP3, ACBD3, ATP6V1A, LMNA, PIK3CA, HNRNPL, SFXN3, GATM, SNCA, RAB3GAP1, DNPH1, COMTD1, MBLAC2, AP1S1, SHPK, EPHB6, SYN3, HP1BP3, CC2D1A, IRGQ, PLA2G6, PTPA, RNMT, CRIP2, PACS1, COPS4, ANP32A, CACYBP, NAPG, RNF7, PPP2R5B, TKFC, NAXE, VPS45, CTNND2, TLN1, LAMB2, RTCA, SNRNP200, SIRPA, GIT1, SNX18, ACAA1, CHL1, PDIA6, HSPB6, UCHL1, SCCPDH, UBXN1, SEC23IP, GCLM, SFPQ, XRCC5, OLA1, TPR, TMEM109, DLAT, NDUFS3, TMEM205, FTL, CORO1A, RAP1GAP2, TPM1, EPB41L3, MAT2B, RPS13, HSDL2, SCRN3, PFKP, VGF, EPN1, BABAM2, SCN2A, XPO4, PGAM1, ILF2, RETREG2, SLC17A7, DDB1, SEPTIN4, PPP1R1B, PRPF8, SRSF1, RAB33A, SYNJ1, VPS4B, NT5DC3, GAB1, PSMD4, CAT, MRPL45, RIMS3, COA6, UQCR10, GDA, ERP29, PURB, PANK4, ICA1, FECH, ITGB2, ABR, FKBP1A, UBA52, MYH9, IDH3A, DBT, GNA11, AMPH, NUMBL, ME1, GUCY1A2, FTO, GOT1, PCSK1N, HBA2, ABHD11, MAP2, HNRNPM, COTL1, TSLIG3B, SGSM1

Column: CTM2-15-e70449-s002.xlsx-Table_S16-Unnamed_497
Genes (244): FBXL20, TAGLN2, SLC44A1, CYB5R2, GRIA4, H1-2, TOMM40, NDUFA13, IDH3A, PITHD1, OSBP, PRKAB2, EXOC4, HMGA1, GUK1, CAPN2, ENPP6, EEA1, PCSK1N, CYB5R3, PYGB, RAE1, RPS12, IARS2, MYO18A, GDA, GCLC, HDHD2, NPTN, SHTN1, NDRG1, MAP1B, XPO1, TMT1A, MAPK1, CSE1L, ICA1, MYL6, PSMB5, CACNG8, SIRPA, HIBCH, HBB, MAP6, PDK3, LGI3, SEPTIN10, CCDC177, MVP, SOD3, NAPEPLD, TNR, PRMT8, MUSTN1, WDR7, CLASP2, ATP6V0C, HDGF, AIFM3, NMT1, HYOU1, MCCC2, CELF2, LIMCH1, CPLX1, NECAP1, CASKIN1, PTPN11, PLXNA1, NAXE, HRAS, RBMX, FN3K, CADPS, ACBD7, OSTF1, SCG3, HMGN2, TLN1, UCHL3, ATP6V1A, STRN3, SEC23IP, GAN, MT-CYB, CNRIP1, GSTZ1, RPS6, CCK, CAMK2A, NEFM, RPN1, FXR1, PHYHD1, PDIA6, CD99L2, SLC25A13, GATM, DHX9, NAMPT, RAB3A, GALE, GJB6, EPB41L1, ERMN, HBA2, RRAS, XRCC5, SH3GLB2, LIN7A, AMPH, CAPZA1, SHANK2, NUMA1, SH3BGRL3, WASHC5, EXOC5, NRXN3, TGM2, NAPG, NFS1, ADPRS, FMNL2, IAH1, EIF3B, AP2A2, LCP1, PDE1B, LRRC59, PACS2, SUPT16H, MECP2, ATP6V1G2, ATP8B3, SLC12A2, WDR13, GNG2, NSF, BOLA2B, IQGAP1, DYNC1I2, MBP, CAST, F3, BANF1, SARM1, IPO7, PANK4, IQSEC2, TPI1, PRMT5, CNTN2, CACNA1E, ITPR1, PSMD4, CARNS1, SIRT2, PSME1, MYH9, APOD, CELF4, ZYG11B, PTMA, RAB37, MPV17, CA1, MOG, NDEL1, BIN1, TXNDC17, GPD1L, FBXL16, SRSF9, ALDOA, SLC1A3, PPP2R5A, PTGR3, RIDA, GNA11, CTNND2, AIFM1, FKBP1A, PSD3, ATP2B4, LMNA, ELMO1, ME1, RTN4, BCAS1, CNP, ITM2B, ZNRD2, ANXA5, C4BPA, MARCKSL1, H2AC6, DLST, ATP5F1D, HAPLN1, ADCY2, MAG, CEP170B, MARK3, HNRNPM, ACTN2, PPP1R2, FXYD6, GHITM, S100A13, CLIC4, FERMT2, FNTB, CAT, DBT, COL1A1, OSBPL1A, VAT1, GMPR2, CNPY3, BCAT1, EIF4A2, SEL1L, ATP6V1B2, MECR, UFL1, AZGP1, PRELP, RNMT, PSMB4, BCKDHB, FXR2, MYADM, CCNF, SYNRG, SORBS1, MAT2B, EIF3E, QKI, ACAA1, BAG6, GLTP, CAMK1D, TOMM20, HERC1

Column: CTM2-15-e70449-s002.xlsx-Table_S17-Table_S17_differentially_expressed_proteins_DEPs_between_BAs_in_the_right_hemisphere
Genes (198): TMX1, DDHD2, ADSS2, TMX4, CRIP2, CUL1, WASHC5, LSAMP, COPS4, SNU13, NUCLEOLIN, KBTBD11, PSMC2, SART3, CDC50A, CRBN, RAB3C, VGF, ACOX1, NUDT14, KLC4, FARSA, PRKDC, EIF3D, MATR3, ATP6V1A, CPE, UBA2, PCYT1A, HNRNPH1, ANP32A, TPR, HDDC3, ARRB1, TAMM41, HNRNPK, G3BP2, PSIP1, WNK2, PDPK1, HLA-DRA, COQ5, LRRC4B, ABCF1, EIF3A, RAB15, CCAR2, SCAI, UQCC2, FBXO2, ELOC, HNRNPA3, GAPVD1, EPHB6, TARS1, NUTF2, STXBP5, RAB3A, EMC7, RGS7, GNB2, PURA, RPS16, GSK3B, DRG2, UQCRC2, ATP2B2, CMAS, AKAP5, ARHGAP32, PYGM, HPCAL1, H2AZ2, PSMB6, NCAM1, PPP2R1A, MPP2, GCLC, FAHD2B, DHX9, RO60, L3HYPDH, NUDT3, RALY, ATL1, GIT1, PPP3CB, OLA1, UCHL1, PTPN11, HAX1, ME3, MAPRE2, RYR2, PUF60, GSDME, CALB1, SNRPD3, NAPB, IQSEC1, SAFB, ERH, CDS2, GLUD1, ME1, H1-0, FBXL18, PRPF8, ATP1A3, GPM6A, CAPN1, HDAC2, ACAT2, OLFM3, SF3B4, CAPNS1, LSM12, USP46, DPP10, DKK3, ACYP1, MRPL39, VPS4A, GPI, H4C2, PCCB, PRKCG, PCYT2, PRXL2A, LAMP2, GDA, LGALS1, ACTR1A, DEK, PTK2B, RAB1A, TMX3, MACROH2A1, ASRGL1, MAGI3, XRCC5, PITPNA, PGRMC1, DDX39B, PRKCD, HNRNPU, MAP2, H2BC7, UBE2N, SLC12A5, NIPSNAP3A, ACTN2, ILF3, NOLC1, ENOPH1, AKAP12, LRRC47, OGA, HSPA12A, HPCA, ECHS1, DDB1, PSPH, DCPS, MTARC2, SHANK3, NAPG, SFPQ, LARP1, ILF2, UNC5A, CIAO1, HNRNPD, OPHN1, CPNE5, CPM, CPNE4, RHOT1, RBMX, AHNAK2, XRCC6, NDUFB11, NSUN2, DDX17, EEF2, NCKIPSD, PGK1, FHL1, ELP3, USP5, PTPRA, HNRNPM, STUM, ERGIC1, EHD2, RPS17, PRKCB, SEPTIN3

Column: CTM2-15-e70449-s002.xlsx-Table_S17-Unnamed_7
Genes (219): HNRNPM, TARS1, LHPP, PPME1, GIPC1, ATL1, PRPF8, DDX39B, PSAT1, ANP32A, FAM120A, TMX3, CUL1, MMUT, STUB1, EIF3H, HAGH, CRIP2, CALR, STK32C, ERGIC1, MOB1B, AGRN, RYR2, CHORDC1, XRCC6, PDIA3, FAHD1, SLC27A1, SCRN3, UQCC2, CALB1, ACAT2, WDR7, CAPZB, NUDT3, HCN2, TBC1D10B, KNDC1, NME2, RASGRF2, CPM, COX7B, SDHB, OPTN, ISG15, STXBP5, GNG2, TMX1, UGP2, OPA1, ME1, CAMK4, LGALS1, TRAPPC3, DHX9, SEC24C, NDUFS5, FDPS, GNB4, CTNNB1, H4C2, TRAPPC1, GDAP1, CEND1, FDXR, NIPSNAP3A, NAPG, RGS7, NDUFS4, TRIO, AKAP12, NME3, RAPGEF4, PUF60, FAAH, EGFR, EIF5A, DOCK4, LZTFL1, WASHC5, RDX, ME2, TSTD1, HIP1R, CADM3, MAP2, CLCN4, LSM12, PPM1B, ARFGEF2, HNRNPU, VPS4A, MAGI3, PSMA5, PIP4K2C, PREP, PRKDC, FKBP3, FABP3, FAH, CISD2, RECQL, CST3, MAP1B, KIF5B, HPCA, UFC1, ACP1, PHYHIPL, ISOC2, ELOC, SNCG, MBOAT7, HADHB, NUDT14, UQCRC2, RUFY2, HNRNPD, MRPL39, FBXO2, HECW2, DCLK1, ELP3, PRMT1, PRKCG, GFAP, NAPB, EEF2, PSPC1, PANK4, HNRNPUL2, PFAS, KCTD12, OGA, NLGN3, DDX5, CAPNS1, TAMM41, MCU, ERC1, HSPA12A, COMMD2, CMTM4, PSMD13, TMEM160, LSAMP, DNAJB2, PRKCA, CLASP1, HACD3, NCKIPSD, FAM120B, PGRMC1, ACTN2, MADD, RAPGEF2, IGSF8, PPP2R1A, MCAM, PCYT2, COPS6, GSK3B, EPS15, PIK3R4, XRCC5, H1-0, IARS2, HP1BP3, ACSL1, TBCA, GSDME, NCAM2, CDC50A, UPF2, KRT16, SCAI, SLC12A5, CDC42BPB, IVD, RGS6, CCAR2, DAGLB, TTC9C, LAMP2, CLVS2, AKR1C3, ARHGAP35, SAR1B, MTARC2, SNRNP200, TCP1, CD47, DNM3, RIDA, PNPLA6, YWHAZ, HPCAL1, USP5, HMGN2, NIPSNAP2, NUCLEOLIN, TAB1, UBE2D3, CYRIA, ME3, NDUFS6, DBNL, FKBP15, RALY, NGEF, MBLAC2, SYNJ1, ACOX1, HNRNPL, NT5C2, MAP6, MTX1, RAB1A

Column: CTM2-15-e70449-s002.xlsx-Table_S17-Unnamed_14
Genes (390): CBR1, AP2A2, HNRNPM, SLC12A5, MECR, LNPK, EIF3H, NCKAP1, RO60, ACSS1, NUTF2, MTMR9, HYOU1, ATP6V1H, RAB3C, SIRPA, SLC30A3, MYEF2, LSAMP, PTK2B, AHNAK2, ABCF1, PPP2R1A, CORO1C, SLC32A1, BBOX1, ALAD, CPNE5, STXBP5, DYNC1I1, ASRGL1, PSPC1, GMPPB, PTGES2, SMARCA2, IMMT, ERLIN2, SNRNP200, CNTN2, LRRC47, ACTR3B, HDHD2, CNPY3, FAHD2B, MAP2, ATP6V1A, DBN1, APBB1, FABP3, PGK1, SLC25A25, RASGRF2, EFHD1, PIN1, RAP2A, ATP6V1E1, CNP, DPP10, NT5DC3, SYNPO, DDAH2, SYT1, GNAO1, PIP5K1C, GATD3, NUDT5, CSNK2A1, TMT1A, PRRT2, ARPIN, RPH3A, MACF1, CIAO1, TARS1, NDUFB10, NPTXR, GNB2, PRXL2A, PRR36, TKFC, UNC5A, NCAM1, WASHC5, SEPTIN3, ATP5PB, PITPNA, DDX17, ACOX1, HNRNPR, L1CAM, ITFG1, RAB3A, AK4, PACS1, CCT8, BAIAP2, APLP2, AP2B1, ELOC, NDRG1, CARMIL2, ALDH9A1, AKR1A1, CAPNS1, CORO1A, SHPK, ANLN, GNAI3, HP1BP3, GATD1, DCLK1, HNRNPU, TIPRL, SPARCL1, CALB2, MAG, ADK, CALR, TIMM44, TXN, SNCG, UQCC2, NUMBL, CRIP2, TUBA3C, PCCB, GNG2, API5, NDUFAB1, CLASP1, GPI, PSMC3, ME3, PPP3CB, GAPVD1, SORT1, LAMA2, VPS35, GPM6A, APOE, FABP7, KTN1, FEN1, PSD3, RPS15A, MACROH2A1, H4C2, GPR37L1, OLA1, SIRT2, SERPINF1, RPA1, PPP6R3, NAXE, AP3S2, CDH10, MRI1, CDC50A, PAFAH1B1, FDXR, MAPRE2, VPS50, CALU, GCLC, SEC61A2, TAGLN3, UQCRH, NAPB, ACTN2, AIMP1, SYN1, ELMO1, PPP1CC, RAB3GAP2, ILF2, DKC1, GDAP1L1, UCHL1, ARHGAP26, DDX6, RAP1GAP, ABHD14B, RPS17, THEMIS, TRIM28, STXBP3, SLC25A13, RNH1, U2AF2, EEFSEC, TRAP1, KPNA1, MT2A, SYNGR3, CDC42, DBNL, PYGM, NLN, ARSA, MACROD2, VTI1B, CADM1, NES, BASP1, HNRNPH1, CCDC6, RIMS3, ATP6V1F, PRKCB, LGALS1, DDHD2, CMAS, TLN1, TPP1, ELAVL4, AGK, RHOT1, RTN1, EIF3E, MLF2, MTX2, NSUN2, RBM39, GCDH, ALDH1A1, PSPH, G3BP2, CDC37, DDX39B, SEPTIN9, SLC7A10, SFXN3, ALCAM, ACTR1B, H1-0, ISOC2, PDCD6IP, SYN3, CPM, FBXO2, MVP, NME1, SLC17A7, TSLIG3B, CRTAC1, NONO, SRSF4, ADAM22, UBA2, TFAM, MPP2, USP46, CNTNAP5, RAB8A, GFRA2, TAB1, AMPH, DEK, ACTR2, ADD1, CCDC43, EMC7, ARPC3, ACAT2, VGF, PPP1R14A, GRHPR, CPNE4, ASTN1, QKI, PPA1, CPT2, JAM2, RUVBL1, PAFAH1B2, TPR, TAGLN2, SNRPB, BCAT1, MARK2, ERMN, IGSF1, PHYHIPL, MAPK3, CYB5R1, LLGL1, AGAP2, LGI3, RYR2, UBE2L3, RALBP1, DDT, IQSEC1, LDHA, SGSM1, ADH5, ELP3, PCYT1A, CKMT1B, CAPZB, DDB1, SEPTIN11, TMX3, ITSN2, SPTBN2, PLEKHB1, H2AC6, NSF, ANP32A, KHDRBS3, ATL1, KCNA2, HLA-DRA, XRCC6, SH3BGRL, ATP6V1C1, NDUFA13, FN3K, PI4KA, GPX4, ANXA6, PRODH, CABP1, NDUFB11, SEC61A1, DHRS7, IDH3A, SELENBP1, AAK1, ASPA, LIPE, RPL23A, OPALIN, PRMT1, PRKCG, HGS, SYNJ1, HSPA12A, CD9, HNRNPD, TMX1, S100A6, XRCC5, UBE3C, YWHAH, AKAP12, NECAB2, DHX9, ELAVL3, LARP1, VPS4A, PGM2L1, GSPT1, HACL2, BSN, TBC1D24, CANX, CAMK2D, FNBP1, VPS26B, GLIPR2, PURB, ALOX5AP, ATP6V0D1, INA, TUBA8, SART3, LAMP2, PRKDC, CTNND2, AP2M1, GDA, LY6H, SEPTIN4, TSPAN15, APMAP, PLXNA1, PSMD6, FASTKD4, ACTN1, AP3B2, PHF24, PDHB, LMNB2, TTC1, NAPG, WDR13, CCAR2, PCYT2, KYAT1

Column: CTM2-15-e70449-s002.xlsx-Table_S17-Unnamed_21
Genes (362): GSPT1, PPP1R14A, DDX1, PPM1F, LIPE, OPALIN, DDT, CORO7, DDB1, NGEF, NDUFAF4, PSMA1, NCKIPSD, GPRIN1, VPS26B, H1-4, SCRN1, ATL1, CNTN2, NUMA1, ITSN2, PNPO, ATP6V1A, TXNDC17, WDR13, RCAN2, AIFM1, CAPNS1, SEPTIN9, RYR2, TIMM44, CRIP2, SEZ6L, LRRC57, L1CAM, TMX3, AKR7A2, NRGN, SIRT2, DBI, NAPG, LSAMP, SLC25A13, ELOC, CDC42, PDHB, APOE, INA, IVD, NDUFB11, GAP43, CYB5R1, DST, TTYH1, SORBS2, LAMP2, SELENBP1, CNP, TUBA3C, PIP5K1C, POLR2B, RALBP1, XRCC5, CALB2, CKAP5, ACTR3B, MFF, PSD3, TMT1A, AGO2, ACTR2, DKC1, NIPSNAP2, SPTBN1, CYRIB, POTEI, UPF1, CMTM4, GNA11, PSMC4, QKI, NUDT5, PPP6R3, SNCG, TARDBP, FLOT2, ACAT2, EEF2, HDHD2, SLC44A1, NUTF2, TRAP1, MT-ATP8, EIF2S1, KTN1, PHF24, ME2, URM1, SCAI, ATP6V1F, AP3B2, CARNS1, PCYT2, PPT1, ALDH9A1, DDX6, RAN, DGLUCY, GATD1, HAGH, ALDH1A1, PIK3R4, ANXA6, HADHA, RAD23B, AP2M1, CHCHD6, EPRS1, CNKSR2, HP1BP3, AMPH, ARFGEF2, CUL5, VPS26C, SCO1, CLASP2, EIF1AX, LMNB2, DOCK3, CCDC136, PSPC1, RGS6, TPP1, CAPZB, GNG10, PCSK1N, SEPTIN4, CDC50A, KIF5C, GNAI3, ACOX1, MPP1, STXBP3, PDIA3, MARCKS, ACTN2, GCLC, GUCY1B1, SRI, PRR36, NCKAP1, FDXR, CALU, EFHD1, TUBB2A, ELOB, PRMT1, MARS1, DNAJC7, ARHGAP26, UBE2V2, TXN, LRRC40, ANAPC7, PACS1, RPL15, TARS1, DNAJB2, KYAT1, MPP2, TRAPPC1, ANP32A, MVP, RASGRF2, DSTN, MBLAC2, PSMD6, SRP54, GATD3, MAG, SYNJ1, PYGM, PHYHIPL, MYH14, DBNL, MAPT, HNRNPU, NME2, FBXO41, MLF2, CYTH2, PTRHD1, GNB4, CADM3, MAP6, DPP10, PFAS, MACF1, PGLS, LDHA, GDA, KIAA1671, SNRPB, THEM6, CEND1, CORO1C, HNRNPUL2, API5, NOMO1, XRCC6, TBC1D10B, YARS1, DBN1, LLGL1, CARMIL2, HDAC11, CLASP1, FKBP3, TSPAN15, PCCA, GET3, TIMM50, FTL, MAPRE1, RPH3A, MAP1B, NIPSNAP3A, DHX9, SNRNP200, RTCA, TRAPPC9, UFC1, LNPK, RNPEP, MBOAT7, PRKDC, RPL23A, GYS1, ADD1, AKAP12, PLCB1, FXYD6, DCLK1, HYOU1, DPYSL2, SEC24C, NUDT3, NME1, EGFR, VPS4A, ELMO1, BROX, APMAP, BANF1, DYNC1I1, RTN3, FIBP, NDRG1, CAMK4, PCLO, HGS, RAB23, FN3K, MAGI2, DPM1, CMPK2, PHPT1, PLXNA1, CPM, PPP2R1A, SYNPO, ELAVL3, CNPY2, NAPB, FAAH, HPCA, SNRPA1, AGAP2, CAPZA2, PEBP1, CCAR2, MAPK3, VPS45, ALAD, GPD2, CLVS2, ANLN, PREP, HNRNPM, ITGAV, ERMN, ME3, BSN, VPS35, IQSEC1, HIP1R, GRIA1, GFOD1, RAB3C, ASPA, CERS1, ACSS1, MYO18A, CBR1, AKAP1, DDX39B, PANK4, EIF2S3, H1-0, MAP2, CDK5, CSNK2A1, LONP1, CUL1, UQCRH, CCDC6, SPTB, CALR, LGALS1, TJP2, MARK2, PRKCG, UCHL1, NECTIN1, TRIO, CADM1, WASHC5, TAMM41, AP2A2, FAHD1, IGSF1, NDUFA13, HACL2, STK32C, CHI3L1, GRB2, TUBA8, CCT3, WDR47, CDC42BPB, DPP6, ISOC2, GNA13, VGF, ERP29, SLC12A5, MTAP, STXBP5, HNRNPD, ARPC2, GDE1, NUCLEOLIN, ABHD14B, SLC32A1, FABP3, NDUFAB1, FDPS, GNG2, ELP3, LGI3, BCAP31, TMEM167A

Column: CTM2-15-e70449-s002.xlsx-Table_S17-Unnamed_28
Genes (272): DPP6, BCAS1, PCLO, PTGDS, MYLK, PEX5L, NUMA1, TPPP, AK5, CBR3, SRI, RPH3A, EIF1AX, HSPB8, SCO1, ADGRL1, PPP3CB, PTK2B, KYAT1, SDR39U1, SH3GLB2, RDX, HDGF, ENTPD2, PRDX1, WDR13, ETFB, HNRNPK, PDE1B, FGF1, SLC25A13, AP2B1, CRAT, SEC31A, GRHPR, UBE2V2, PSPC1, HAPLN2, ANXA2, LHPP, FABP3, ALDH9A1, CARMIL2, OMG, PDCD6IP, ME3, ZDHHC5, ATP5F1C, TBC1D24, MYH14, YWHAQ, AP1G1, ATP6V1H, RGN, DDAH2, ATP1B1, TNC, HNRNPU, PLCB1, CPPED1, OLA1, SNX4, ITPKA, ERMN, TLN1, NEFL, MAP2, PLXNC1, CHGA, MDH2, GFAP, ACAT1, SEC61A2, PRDX5, SPTBN4, NT5DC3, ACAD9, ACTN1, LDHA, TUBA8, HMGB1, ROGDI, CRYL1, YARS1, UBA1, DIP2B, ACY1, TTN, RPS17, PLEC, PC, DLST, RNH1, LGI3, CAMK2D, BKGD, MPP2, SRPRB, ALDH7A1, CCDC43, HSBP1, FLNC, CDC37, U2AF2, MOG, GRK5, CRYAB, FSD1, PADI2, CYB5R1, DNM1L, CD81, MLC1, CYB5R2, PHF24, PDK3, VPS26A, ACTN2, LSAMP, LLGL1, TSLIG3B, GPX4, MFF, ATP6V1A, SELENBP1, OPALIN, QKI, LMNB2, NAPG, CSRP1, STMN3, PRKDC, TCAF1, CLIC4, HEPACAM, NUDT5, SEPTIN3, NME2, ALDOA, PRR36, ATP6V1C1, NDUFS2, PHYHIPL, BAG6, TPPP3, WDR45, IMMT, AP2M1, HDGFL3, FH, DNM1, NIPSNAP1, PPP1R14A, PHGDH, NDUFA6, NOVA1, PRKCG, INA, XRCC6, TPRG1L, MACROH2A1, CPM, PAK1, CIAO1, PACS1, LMNA, VPS26B, HEBP1, SLC44A1, PAFAH1B3, XRCC5, ASPA, PRDX6, AP2A2, API5, PLD3, APMAP, SRRM2, LASP1, VCAN, H4C2, HP1BP3, MAP2K6, CPT2, CBR1, SNCG, AQP4, SKP1, DMXL2, HSPA2, NSF, DHX9, BIN1, NTM, CARNS1, PSD3, PDHX, ASAP1, RCAN2, FARP1, SYN2, SLC25A12, IGSF1, UBE2Q1, GAP43, ALDH1A1, ACTR3B, BAIAP2, ACOT13, NDRG1, BLTP3B, AKR1A1, CP, CLTC, PSAT1, GPRC5B, SART3, PYGM, TTC7B, HSPA1B, MPDZ, SYN1, MATR3, AUH, IDH3G, CLDN11, DDX39B, RAN, FN3K, ATP6AP1, WDR7, COPB1, ALAD, TRIM28, ACACA, ANLN, HAGH, GCLC, ENPP6, TUBB6, AP3M2, RNMT, PDHA1, PLEKHB1, CKMT1B, L1CAM, GNA11, ATP6V0D1, MPRIP, ABHD6, DBN1, GNA13, MSI2, ATP6V1F, PSIP1, MECP2, TJP2, DHRS7, BLOC1S2, TMX3, HBG1, RPL7, NLGN3, SYNJ1, CNTN2, RIMS1, PHB1, SNRNP70, PLP1, PSMD8, H1-4, GDA

Column: CTM2-15-e70449-s002.xlsx-Table_S17-Unnamed_35
Genes (237): PPT1, L1CAM, SBF1, TUBB2A, SEC62, LGI3, NTM, LIN7C, TBC1D24, MVP, AGRN, OXR1, RPS7, BRSK1, PTPRA, SARS1, HNRNPAB, FLOT1, DST, EPHA4, GLTP, SGTB, PIP4K2A, SGIP1, PCDH9, GJA1, CHL1, NNT, LAP3, PACSIN1, EEF1A2, ALDH16A1, HSPA4L, APMAP, MTCH2, SYN2, DPP10, ASAP1, AKAP1, EXOC1, UBXN6, COTL1, LAMC1, MAPT, PLXNB2, RAB3C, HSD17B10, CAMKK2, CAMKV, CBR1, ACAN, CAPN1, COPS3, ARHGEF7, ARFGAP1, TMEM65, AKR7A2, WIPF3, EIF4A1, MRPS30, CCT8, RTN1, TF, HDDC3, ABHD11, PPP1CB, CHCHD6, GPD1, SLC25A24, MPDU1, CTNNA2, MPP1, LAMB2, TMEM205, GCLC, ACYP2, SYP, ANLN, NECTIN1, TLN1, CAMK2D, ANXA1, GARS1, HSPG2, AP2A1, SF3B3, RTCB, ACO1, PIP5K1C, PPFIA4, CA2, XPO1, UBE2D1, SH3GL2, AKAP5, UBA6, CTNNB1, C12orf57, LY6H, SLC17A7, SEPTIN11, NDUFS5, HRG, PIR, RPH3A, CDS2, VWA1, PKM, CTNND2, MYH9, CALB1, INA, CAMSAP3, SERPINB6, NDUFB8, CCDC158, ESYT1, AP2B1, KCNMA1, LETM1, GNB5, PTGES3, RTN3, ATIC, CPPED1, COX7A2, FLII, EEF1D, NEFL, NEFM, FXYD6, EEF2, PRKCG, ENPP6, SEPTIN10, PTPN23, TUBA8, NUDT5, SIRPA, ALDH3A2, PCLO, CBARP, FRMD4A, ANXA2, SNX6, AP2M1, HIP1, AP3B2, NDRG1, FTL, NEFH, ADSS2, PRDX5, RALY, HACD3, NCKAP1, CUTA, GPRIN1, DGKB, RAB1A, ANK2, VPS26B, ATP2A2, DBN1, FTH1, CLTC, DIRAS2, PFN1, SLC44A1, LRG1, ARPP19, APEX1, SYT1, SEPTIN4, SLC8A2, CRTAC1, GRSF1, SLC25A4, ITSN1, EIF2B3, SLC2A1, CARNS1, HSPA12A, CNTN2, MARCKS, PRRT2, BSN, TMEM35A, CRYM, RNH1, PMP2, CCT4, HADHA, LGALS3BP, CAB39, HLA-A, NT5DC3, CTNND1, RAP2A, COPG1, MX1, ATP5MG, RPS18, PADI2, KCNAB2, ACLY, LSAMP, FAM3C, STX1B, ATP2B4, ATL1, IDH1, HUWE1, ANXA6, AARS1, ARL2, SLC25A3, AP1B1, EPB41L1, ACTN2, WDR7, LASP1, BID, CNTNAP2, TMLHE, STX7, PGBD5, CLIC4, STXBP3, CHMP2A, GPM6A, TGM2, BCAT1, SHANK3, GDI2, HMGA1, NIPSNAP1

Column: CTM2-15-e70449-s002.xlsx-Table_S17-Unnamed_42
Genes (91): AQP4, NT5C1A, RPS18, VGF, PPP1CC, CD81, ALDH3A2, PSMB7, RPS21, RPS15A, PRODH, ITGB2, RMND1, UBE2D1, PLBD2, L1CAM, NRGN, PRDX5, NDRG1, DPYSL3, DHTKD1, ACTN1, RNF126, KIF5B, SEC61A1, CORO1C, PRR36, AP1B1, AMPH, HSP90B1, GPS1, ARPC3, FLOT1, CCT8, NECTIN1, SNRPD1, TXNDC17, EPRS1, EIF4A1, LSAMP, ATXN2, PTPRD, GJA1, FARP1, CNTNAP2, ALDH9A1, SNX1, TOLLIP, FLOT2, STX1B, CHL1, VWA1, YWHAQ, TMEM65, SNTA1, USP14, MMAA, CACNG3, HSD17B10, EPHA4, NTNG2, DIRAS2, ALDH2, API5, TPP2, RAP1B, NTM, ITSN2, PPP1R12C, THEMIS, PDCD6IP, CTNND1, STX12, SUB1, SNRPB, CAB39, HSPA8, IGSF1, SELENBP1, ACY1, MT3, VPS25, IDH2, EXOC6, NCAM2, PPP6R3, GNA13, BAG6, ARPP19, PHB2, ACAD9

Column: CTM2-15-e70449-s002.xlsx-Table_S17-Unnamed_49
Genes (448): SPTBN2, ANXA6, MAL2, SFXN3, EPHA4, RPSA, HMGA1, CNTNAP5, CCDC88A, NECTIN1, IQSEC1, TPR, PTGES2, DHX30, DDX1, HSP90AB1, PCCB, MPP2, SHPK, CA2, PSMC2, PFAS, CARNS1, DDX17, GLUD1, FARSB, CAVIN1, GPX1, CACNA2D1, NAPG, GMFB, HSPA12B, ACTR1A, TRAPPC5, PPP2R1A, L1CAM, DKC1, HSPA9, GCN1, H2BC7, SERPINB1, TMEM65, PRRT2, DLG4, GRSF1, XRCC6, LSAMP, TXN, ACTR2, RAP2A, CALR, MACROH2A1, SF3B4, PPME1, SYNCRIP, PACS1, CPNE5, NONO, GDPGP1, AP2M1, SIRT2, CHL1, DBNL, GRHPR, DBN1, PNP, SLC30A3, KIF3A, PVALB, SYNGR3, PRKACA, NUMBL, SUGP2, EPB41L3, RPS18, LMAN2, ATCAY, CYB5R2, STXBP5, NUDT14, FBXO2, CPSF7, REEP2, LRRC47, FHL1, NID2, GJA1, LYNX1, ACSS1, RUNDC3A, CDC42, MPP1, RPL35A, RAN, NDUFV2, ADAM22, HIP1, ADK, UBXN6, MATR3, PRKCB, AAK1, TXNDC17, IQGAP1, APLP2, CKAP5, SLC17A7, C1QA, AP2A2, NSUN2, CAMSAP3, ARL2, HP1BP3, UFL1, TSLIG3B, PGK1, AP3S2, CLTC, PPP3CB, NDUFB11, NCAM2, PRKDC, BNIP1, CEND1, DHX15, SHMT2, RGS14, SEPTIN4, SYT1, BCAP31, GPI, ANXA2, RTRAF, REEP1, LAMB2, IPO7, LGALS1, NLRC3, TUBA8, PRDX5, DDB1, PSD3, SEPTIN11, TNPO1, H2AZ2, HYOU1, SV2A, CLASP1, PSMD6, SNRPD1, GCLC, CDC50A, PMP2, BPGM, WASHC5, PABPC1, ACTN2, PITPNA, SYNJ1, SNAP25, INA, TERF2IP, RUVBL1, GDA, GFRA2, MARCKS, CALB2, NUDT3, CYFIP2, CTNND2, ESYT1, DST, STX7, CAMK2G, ME1, NSF, RYR2, QDPR, CRIP2, SGSM1, OXR1, LAP3, LAMP2, STXBP3, SNX4, LGI3, CAMK2D, NUDT5, SYN1, ILF2, TUBA3C, ALDH1A1, CNP, ARPP19, CNTN1, EDIL3, AKAP1, NQO1, ARPC3, HAX1, PRXL2A, NLN, CMPK1, HNRNPD, RPS13, CPNE4, CORO1A, DCLK1, CAPNS1, SLC2A1, PHF24, HRAS, FABP3, SNRPD3, ATP2B4, TFAM, PIP5K1C, INPP5J, TGM2, ASRGL1, SH3BGRL, PSIP1, SAFB, KBTBD11, ATP6V0D1, VPS4A, MAPK3, CCT3, JAM2, EEF1D, H1-10, RAB15, EIF4A1, FH, ME3, UBE2N, ABHD11, SORBS1, TAGLN2, AHNAK2, ZYX, TOMM34, RAB3A, BLVRB, UCHL1, TARS1, MTMR2, HEBP2, AP3B2, LINGO1, CNBP, ACOX1, PYGM, H4C2, NID1, MBOAT7, CHCHD6, ADD1, ALAD, TRAP1, DPP10, PPP2CA, CD99L2, MYH9, GDAP1L1, GOLPH3, LAMTOR1, RTN1, CCAR2, RPL13, TRIM28, ASPA, ACO1, QKI, NT5DC3, GNAO1, KCNAB2, MAP2K4, NUTF2, VPS35, GPRIN1, HECTD4, SCN2A, MAG, UBE2L3, PRPF8, FTL, EIF3F, BKGD, GIT1, NPM1, DPP6, NPTX1, LIN7C, DDX39B, HNRNPH1, DAG1, APOE, ENPP6, BSN, DDHD2, GLRX, NEFL, ATP6V1A, XRCC5, VPS26B, NCKAP1, TRA2B, RAB3C, GALC, NOP58, ATIC, CDC37, AKAP12, ZC2HC1A, DHX9, ANLN, EEF1A1, DLG2, HNRNPR, AGRN, EXOC1, PSMD5, GNAI2, ELP3, BCAT1, USP9X, ELAVL1, NDUFA13, DKK3, KIF5B, BASP1, PTK2B, EEF1A2, ACTR3B, SLC6A1, MAP2, PSMC3, ATP1A3, TAGLN3, ADH5, MARK2, ACAT2, VGF, GNG2, OSBPL2, HDHD2, CPE, UBA2, TPM4, PRKCG, COX6B1, NCAM1, RNH1, GAA, MAPRE2, LRRC59, PLBD2, HAPLN4, NUCLEOLIN, RPL17, PPT1, PGRMC1, SLC1A2, AK1, SCAI, SEPTIN3, SFPQ, C2CD4C, RASGRF2, FABP7, RBM39, ETF1, SLC7A5, RTN3, LY6H, PRMT8, CUTA, SLC22A23, H3-3A, ABHD14B, SYNPO, CD9, GDAP1, DDX6, NOLC1, PCBP1, NCAN, PIK3R4, GSDME, RPS16, ACADSB, NANS, WBP2, SH3GL3, CCDC6, ATL1, ATP6V1H, MTCH2, ILK, TBC1D24, IMMT, TMLHE, MVP, PIP4K2A, SIRPA, CMAS, TIPRL, CNTN2, NAPB, ACY1, PPA1, EIF3A, CBR1, GPR37L1, MYO1D, ATP6V1E1, MAGI3, RPL27, RIMS3, HNRNPM, APMAP, MT2A, GNB2, CHMP2A, TMSB10, RO60, H1-0, GPM6A, FN3K, PDPK1, GDI2, PTGR1, UQCRC2, CPM, RTCB, EHD2, USP32, SNCG, HNRNPU, CDH10, USP5, SNRPD2, PIP4P2, SLC8A2, RAP1GAP, GART, PCYT2

Column: CTM2-15-e70449-s002.xlsx-Table_S17-Unnamed_56
Genes (412): CMTM4, ARFGEF2, CISD2, DPP10, PLA2G6, MACROH2A1, EIF5A, VPS35L, TRA2B, NECTIN1, HSPA9, C1QA, GFOD1, EPHA4, TRIM46, SEPTIN11, L1CAM, TXN, KCNAB2, PHF24, ATP2B4, SERPINC1, SEC24C, NDUFS4, TOMM34, NHERF1, PKM, ACSL1, RHOA, RUNDC3A, GPX1, AAK1, GNAO1, RASAL1, AP3B2, RPH3A, CEND1, CDC42, MARCKS, CCT2, SORBS1, ACTR1A, ALAD, PPP3CB, STXBP3, NT5C1A, PIP4K2A, LZTFL1, LONP1, ACY1, NES, DHX9, TARS1, RBM39, STX7, MACF1, TMEM167A, EIF4H, FABP3, SYNGAP1, EGFR, SLC12A5, CNPY2, NPM1, TSPAN15, DMTN, HP1BP3, IQSEC3, ADD1, ANK2, MBOAT7, ENPP6, COTL1, ANP32A, VARS1, STXBP5, CMPK1, BPGM, DDX39B, FARSB, LAMC1, MVP, CIRBP, PRRT2, PSMD11, CUL5, CSNK2A1, CALB2, CHCHD6, CALB1, CLASP1, NUDT5, PVALB, HIP1R, DPP6, NGEF, PLXNA1, EPB41L3, CYB5R1, CALR, DLG1, DNAJB2, PREP, FAM3C, MT-ATP8, PLBD2, LIN7C, HNRNPUL2, PPT1, CERS1, PIP5K1C, MPP1, ARPP19, TOM1, DGKA, CD99L2, ZC2HC1A, NOVA1, FDXR, MBLAC2, CD9, NCAM2, TBC1D10B, RECQL, NCKAP1, INA, MYH14, SULT4A1, DBNL, FBXL16, PIR, DST, FBXO2, DIRAS2, DKC1, UBA6, XRCC5, SEPTIN4, FMN2, ANLN, CPE, RAB27B, GDA, SLC4A10, CMAS, PRDX5, TRIO, PRPF8, TCP11L1, CCDC6, TUBB2A, ARHGEF7, EIF3A, CTNND2, NTNG2, LSM1, LDHA, TUBB4A, ACOX1, AKAP1, DBN1, ETHE1, DSTN, ISOC2, PHYHIPL, MARS1, ATCAY, CNTN1, CYB5R2, PACS1, PCK2, DDB1, HGS, SLC44A1, INPP5J, MRPS27, NUCLEOLIN, DDX6, RASGRF2, AKR1C3, NUMA1, VPS26B, DCLK1, CBARP, CAPN1, NLGN3, WBP2, GPM6A, PFDN6, MAG, RIDA, PRKCG, UQCRC2, CA2, RTN3, PCDH1, PSMD6, RAD23B, CNTN2, CSDE1, SLC25A13, RPS18, HNRNPR, ANAPC7, LARS1, GNB2, GSDME, CBR1, TRAPPC1, TRIM28, LSAMP, OXR1, RAB3GAP1, NMRAL1, THY1, FIS1, PDHB, NAPB, FLII, GJA1, GAP43, RPS10, PRKDC, NT5DC3, STXBP6, CTTN, PTPRE, PLXNB2, NIPSNAP2, UBXN6, ELOB, KIAA1671, IFIT3, PSD3, TUBA8, GNG2, CAPNS1, LMNB2, PCYT2, ACTN2, PPP1R12C, MARK2, VPS26C, MAPT, PRKCB, CYRIB, SCAI, PIK3R4, ACP1, ATIC, QKI, CACNA2D1, PTRHD1, CHL1, ELP3, GPRIN1, DOCK4, SGIP1, RPS13, GET3, HNRNPU, HAGH, CKAP5, SNCG, NID1, TMSB10, ETF1, TMEM65, CASKIN1, NIPSNAP3A, CCAR2, TRAPPC3, DMAC1, TXNDC5, ACLY, BSN, LY6H, MPP2, RAP2A, PPP1R3F, NAPG, DHX30, ANXA11, CELF4, MAPK3, HSD17B10, RYR2, SEPTIN9, MTCH2, CAMK1, MAT2A, CPM, HNRNPM, A1BG, ME3, CAB39, CFL2, BCAP31, FHL1, SYNGR3, RAC1, NDUFB11, APOE, GFRA2, MX1, NADK2, FTL, ATL1, FXYD6, H1-0, MTHFD1, PADI2, ANXA6, CARNS1, CEP170B, WIPF2, SULT1A1, SYNPO, ERMP1, GRK2, ERC1, MAP6, GDAP1, SRSF9, WASHC5, NLN, APMAP, TMED7, FTH1, PTPRZ1, PRMT1, MT3, CRIP2, LGI3, PTGR1, CTSZ, PCDH9, PICALM, HCFC1, LYPLA2, SNRPD1, NCKIPSD, GLUD1, CAMK2G, PCLO, GCLC, PRKCA, AK5, CAMK2D, XRCC6, HDHD2, PTK2B, SYNJ1, SARS1, PPME1, SLC17A7, TMEM35A, RELCH, PSMD5, CLCN4, ACAT2, DMWD, APOH, CCT4, MAPRE2, MTMR2, H4C2, LGALS3BP, CDC50A, NUDT3, LYRM7, KIF5B, TPP2, MAP2, SLC1A4, YARS1, COX7A2, PIP4P2, FAH, PDPK1, ILF2, SRR, OPALIN, VPS4A, CAT, PLCXD3, STK38L, NIPSNAP3B, RAB3C, EFTUD2, DDX1, SIRPA, PFAS, VPS35, MAP1B, TUBA3C, GPD2, CCT3, PANK4, RAN, HNRNPD, RPL17, SYP, PAICS, ADSS2, MYO18A, CARMIL2, AKAP12, HECTD4, BANF1, H1-4, NTM

Column: CTM2-15-e70449-s002.xlsx-Table_S17-Unnamed_63
Genes (156): ANXA6, DDX19A, ASPA, XRCC6, NIPSNAP3B, CLDN11, PSMD6, MATR3, PPME1, L1CAM, H4C2, UBE2D1, RPS4X, HAPLN1, NDUFB4, DBNL, VPS51, H3-3A, ATP6V1C1, CD99L2, CC2D1A, NCLN, EPHA4, FTH1, HSD17B10, PCYT2, ABLIM1, RUVBL2, FMN2, LIN7C, RPSA, MT3, SPR, GDAP1, ACTN2, PTK2B, TMEM65, SHMT2, SH3BGRL, CCT8, PCSK1N, LANCL2, PRKCG, OMG, MDH1, ANP32B, DCPS, HNRNPR, RPL34, ATP6V0A1, CTNND2, HNRNPAB, CDH13, ATP1A3, TMOD1, RPL17, RELCH, ALDH16A1, SYT7, PPP1R3F, BRSK1, APOE, STXBP3, DAGLA, RUNDC3A, CHMP4A, CMAS, RAB3C, FASTKD2, RDH13, LGALS1, THTPA, COPS5, SYNJ1, CAPZB, PSMD11, COX7A2, SERPINB1, ANKFY1, ZW10, TSG101, VAPB, ATIC, PSIP1, GNAI2, PDE4D, DNM3, ABL2, PRPF8, PIP4K2B, ARF3, INA, CPPED1, FLII, TGM2, LAMC1, TMLHE, ATCAY, SUPV3L1, HNRNPU, CALR, H1-0, CISD2, DAG1, PIP4K2A, MAPK10, BKGD, CFL1, CBARP, TFAM, MRPS30, GSTO1, CPM, EIF3F, TPPP, PPP6R3, OSBP, MX1, RPS21, CLINT1, LAMTOR3, GSTP1, HNRNPM, ILF2, USP14, MBOAT7, SNRPA1, MTCH2, HNRNPD, FRMD4A, EPN1, TRA2B, EHD3, PTGR1, PITHD1, TERF2IP, CYB5R2, EXOC1, SDHA, SLC17A7, ELAVL1, DDX39B, UBE4B, SRSF9, DDRGK1, SFXN5, UBA1, ACY1, SPTBN1, VPS26B, CKAP5, CEND1, CD9, DNAJA3, NUCLEOLIN, SLC30A3

Column: CTM2-15-e70449-s002.xlsx-Table_S17-Unnamed_70
Genes (358): DPP10, ACTN1, PNP, CBR1, GSN, CLCN4, NEO1, PFN1, ADAM11, CDK5RAP3, WDR45, FARSB, SH3GLB2, VPS26B, CYB5R2, PCMT1, FNTA, LMNA, NEFH, ANXA1, HEBP1, ILF3, H2AZ2, ADGRL1, SLC44A1, HSPA1B, DPP6, HNRNPD, ANLN, NUMA1, PRKAR1B, ZYX, CBX3, GCN1, LMAN2, CRYL1, ROGDI, MSI2, MYO1C, AHNAK, NOVA1, EPHA4, ASAP1, PDHA1, ATP6V0D1, ANKS1B, SORBS1, CD9, GART, SYNGR3, SYNPO, RPL7, CHCHD6, NDRG1, AFG3L2, SEPTIN4, APMAP, PMP2, PPP1R3F, ENO2, FGF1, RDX, GCLC, SCN2A, VCL, VDAC1, SAMHD1, ATCAY, AGRN, TLN2, HP1BP3, VTN, ACO1, STXBP3, NUCLEOLIN, ATP5F1C, CORO1C, NSF, ETFB, EIF3A, MECP2, CLINT1, CRAT, CD99L2, APOA1, ATP6V1F, NNT, CAPG, UBA3, SCAMP4, RPS18, SLC6A7, SYNGR1, PLEC, CPM, THEMIS, SH3GL3, CNPY3, AARS1, EIF2B2, PIP4K2A, PPP3CB, DGKQ, BLOC1S2, BLTP3B, GRHPR, SHANK3, CLTC, LAMB2, PGLS, RSL1D1, ATXN2, DHX9, NT5C1A, PIP5K1C, TUBA8, RAB3C, MPP2, PCYT2, PPM1E, SERPINH1, INA, SHANK2, CPE, CACNG3, IDH3B, MACROH2A1, CUTA, L1CAM, GM2A, LRRC47, TPRG1L, PHB1, CBR3, HDGFL3, AAK1, TEX2, NPM1, CNDP2, ACAN, SUB1, SRR, MSN, SLC8A2, FABP5, HPRT1, CTNND2, LAMC1, VCAN, EIF1AX, RTN3, PRDX1, NONO, NUCKS1, LONRF2, ESYT1, MX1, DBN1, GPD1, CMAS, CLIC4, NEFL, CD44, FLNC, CAMKV, CYFIP2, ATIC, CD38, TMEM65, PRKDC, HAPLN2, SNCG, GLUL, PIP4P2, LMNB2, TLN1, SYP, LSAMP, PTMA, BCAS1, ASPA, SV2B, ANXA2, LANCL2, NCDN, BID, DLG1, BDH1, ENPP6, PARK7, PRKCB, PYGM, OMG, HRAS, PDP1, NCOA7, SRSF1, CAMK2D, LGALS3BP, ARHGEF7, BKGD, PLP1, MPP1, SEPTIN3, RBSN, PSME2, RBM39, HNRNPU, CAB39, PGAM2, VPS4A, YIF1B, PKM, AP2B1, NLN, ACACA, PPT1, CBX5, DMXL2, SRSF9, AUH, MAP2, ACTN2, TSLIG3B, CRYAB, PCLO, CA2, PFKM, HIP1, PPP2R5C, FN3K, PRKCG, SNX1, DPYSL4, PLCB1, PTK2B, SLC25A22, LIN7C, ATP6V1A, PAK1, MYH14, NID2, CPPED1, ADGRG1, MYO1D, NUDT5, RPH3A, CTNND1, DLG4, DHX15, SNRPD1, GDAP1, ST13, MATR3, DNM1, ZC2HC1A, PFAS, H2BC7, DGKA, DYNC1I2, XRCC5, ABHD6, HSPG2, RNF11, PDK3, HNRNPAB, MTMR2, TBC1D24, OXR1, RAP2A, SEPTIN11, HYCC2, H1-4, P2RX7, ATP2A2, WDR7, EIF4A1, AKR1A1, NECTIN1, OPALIN, GRIN2A, HNRNPR, YWHAE, PSIP1, THOP1, DDX17, PACSIN2, UCHL3, CARNS1, HNRNPK, APEX1, NIPSNAP1, SLC25A4, LY6H, AK5, H4C2, UBE2V1, CAT, THTPA, ALDH1A1, GDA, NT5DC3, NEFM, SFPQ, SYNJ1, HNRNPM, ATP6V1C1, PADI2, TRIM28, CNTN2, FLOT1, HDGF, ARPP19, TRA2B, LGI3, PLXNA1, ELAVL1, RIN1, FUBP1, RTN4R, CRYM, PHGDH, ANK2, TRPM1, ATAD3A, EIF2B4, HSPA2, TNC, ANXA5, RNH1, PIN1, ASAP2, COPB1, RPS23, QKI, AMBP, RPS21, RTCB, PSAT1, XRCC6, MMAA, SYN2, NAE1, DIRAS2, MOG, CHL1, FBXL16, VPS35L, TXNDC17, ITGB1, DDX39B, TRAPPC5, GPC1, MARCKSL1, LLGL1, PSMC5, EIF3K, RAN

Column: CTM2-15-e70449-s002.xlsx-Table_S17-Unnamed_77
Genes (292): GPM6A, GPD1, WNK2, FAM3C, WDR7, SYN2, PTPN23, NT5C2, CRYL1, HECW2, GNAO1, CPNE6, COL4A1, ARHGEF2, DMTN, ABHD11, RAB3A, DDAH2, LZIC, NPTX1, CRTAC1, GUCY1A2, PRRT2, CAPNS1, PHYHIPL, MARK2, ATP6V1C1, ITPKA, HPCAL1, NEFM, LMBRD2, CAMK2D, ANXA5, NDUFV1, SYT2, PSMA5, ATP6V0D1, TPP2, LSAMP, NDUFB8, SPARCL1, PSMD13, GNAZ, GNAI1, CAMK4, MYO5A, CALB1, CPT1A, ADCY2, PRKAA1, SYT1, AUP1, COMMD5, RTN1, SGIP1, TACO1, HDDC3, SPR, RNH1, PAK1, CTNND2, IDH1, UGP2, WDFY1, NUMBL, NCAM1, MSN, GRK5, ALDH1A1, HPCA, HADH, LGALS1, CFB, GATM, LIMS1, CDH2, RAPGEF2, DST, CRMP1, MAPT, ANLN, MRAS, KCND3, ITPR1, ANXA6, ACADVL, AGAP2, ACAA2, EEF1D, COPS3, FLOT1, QKI, ARMCX3, SIRPA, HSPA4L, CAMK2A, ADGRL3, SHANK3, PSMD14, HPCAL4, PMP2, HAPLN4, COTL1, GTF2I, DLG2, AGRN, ATP8A1, EPHA4, ATP5F1A, NDUFS5, SYN1, SLC17A7, EPB41L1, HADHA, FABP5, TOP2B, ERGIC1, ACAN, SEC61B, KIAA0513, TAGLN2, SNCA, NDUFS6, SYP, CKMT1B, EEF2, OPCML, DNM1, WIPF3, SEPTIN3, ANXA1, CDC42BPB, PTK2B, PDE2A, TUFM, KCNAB2, PTPRN, SHISA7, CPPED1, BCAT1, SCG3, TAB1, PC, TCEAL5, PPT1, COX7A2, PLXNC1, ITSN1, PRDX5, RAB35, IARS2, PADI2, ERC2, CDC42, CAMSAP3, SCN1A, NDUFS8, GLTP, CEP170B, P4HB, PCYT1A, TSC1, ERP29, MRPL46, NDUFA8, LRPPRC, WDR45, MTURN, PCLO, CNRIP1, NCS1, GPRIN1, CIAO1, PTGR2, RPL26, RAB1A, MTSS2, CRYM, SEPTIN2, OPA1, NDUFA12, ME1, MPP1, PLAA, ETFB, VPS13D, SH3GL3, AARS1, EPB41L2, FLOT2, GPX4, NECAB2, PACSIN1, AP2M1, ARHGEF7, SLC8A2, KHDRBS1, WIPI2, CCAR1, PDHA1, ADISSP, MINK1, SH3GL2, PIP5K1C, CD200, AP2A1, PALM, CLIC4, CADM3, HGS, TNPO2, CLTC, LASP1, AIMP1, UBA1, ASS1, GNAQ, ME2, TOMM20, APMAP, ALG2, CAMKV, PIK3R1, NEFH, ACYP2, HACD3, CFL2, HSPA5, SAFB, AKAP5, BSN, LSM7, HDHD2, HARS1, RAE1, SULT4A1, ATRN, SEC62, EHD3, CUTA, XRCC6, ACTN1, MAP2K4, FASN, HNRNPD, SEC61A1, CAPN2, RTN3, NEFL, DOCK4, DENND5B, AP2B1, RALY, LY6H, PGM2L1, MAPK1, RAPGEF4, RCN2, SLC30A3, ACSL6, RPS4X, DGKB, EIF5B, GNAS, AP3B2, HADHB, NRXN3, ATP2B4, ACO1, SNAP91, BZW1, ACLY, LGI3, GLG1, TF, SLC44A2, RPL13, FAAH, TMEM160, ARHGAP35, CAPN1, HSPB8, RYR2, CHGB, KCNMA1, SPATA20, LGI1, CLVS2, CA4, SCAMP4, MARCKS, EZR
